Paper: PMC11277063
Source: Rummagene, which extracts columns of genes from supplementary tables. Genes are given as human symbols even where the study used another organism, and not in the table's order.

Column: ijms-25-07967.nxml-Table_1-Treatments
Genes (5): SHC2, DPT, AGXT, SGTA, DCK
